Paper: PMC9902954
Gene lists read by software from the paper's tables and supplementary files (Rummagene). Names were converted to human gene symbols, whatever the organism studied; row order is not kept.

Column: Table_1.xlsx-ST_3-Supplementary_Table_3_Significantly_differently_expressed_genes_between_chromothripsis_and_non-chromothripsis_groups
Caption: The detailed sample size of each dataset used in this study were summarized in **Supplementary Table 1**  Click here for additional data file
Genes (157): ACSBG1 ADGRD1 ADGRV1 AGTR1 AK5 AKAP19 ALDOB ALKAL2 AMY2A ANKRD35 ANKRD40CL AQP4 ARX ATP8B4 BATF2 BCL2L14 BEST2 BHLHE22 BPI BTNL3 C11orf16 C11orf87 C20orf204 CAPN14 CASP5 CCL25 CDHR3 CERS3 CHRNB4 CHST4 CIMIP2B CKM CPLX3 CR1L CRYM CXCL10 CXCL11 CXCL3 CXCL5 CYP19A1 CYP2F1 CYP3A4 CYP3A7 CYSRT1 DIRAS3 DPEP3 ERBB2 F5 FAM20A FAM3D FGF17 FGFBP2 FGFBP3 FMO3 GCNT3 GDPD3 GNAO1 GPR55 GPR83 HDC HLA-DOB HLA-DQB2 HMGA2 HOGA1 HS3ST5 HTR2A IDO1 IL17B IL1R2 INSYN2A ITGB1BP2 JPH3 KCNE4 KCNE5 KCNJ12 KCNMB2 KCNQ3 KCTD14 KEL KIR2DL3 KIR2DS4 KLHDC7B KLRG2 KNDC1 KRT1 LAMP3 LEFTY2 LRFN2 LRRN4 MIEN1 MYL11 MYO1A MYO1H NDNF NEFM NKAIN1 NLRP11 NOTUM PADI3 PCDHGA5 PCP4L1 PDIA2 PGAP3 PIRT PKIA PLA2G2F PNMT PNPLA1 PRPH2 PRR11 PRSS12 PRSS3 PRSS35 PTGFR RBP4 RLN2 SCGB3A1 SFTPB SH3GL2 SHBG SIAH3 SLC12A3 SLC14A2 SLC18A2 SLC1A1 SLC25A18 SLC26A9 SLC34A3 SLC46A2 SLC6A17 SLC6A4 SOX15 STARD3 SULT1B1 SYCE1 TAC3 TACR1 TARP TCAP TCEAL2 TCHH TESC TEX14 TNNT3 TREML2 TRIM55 TRIM67 TRIM7 UBD UPK1A UPK2 VNN1 VSIG8 WFIKKN2 WNT7A ZFP57 ZSCAN10
